Paper: PMC11535139
Gene lists read by software from the paper's tables and supplementary files (Rummagene). Names were converted to human gene symbols, whatever the organism studied; row order is not kept.

Column: 10195_2024_Article_795.nxml-Table_2-Acronym
Genes (5): AGT, CBR1, CFI, MCIDAS, NDUFB6
